Paper: PMC3818919
Gene lists read by software from the paper's tables and supplementary files (Rummagene). Names were converted to human gene symbols, whatever the organism studied; row order is not kept.

Column: MI2013-857380.nxml--PVR_stage
Caption: graded according to the Retina Society Terminology Committee [9]. Patients' data are shown in **Table 1**  Patients' data in PVR surgeryC2C2, CA1C3C6, CA2C8, CA3C7C6C5C4C11, CA4
Genes (6): C2 C5 C4A C7 C3 C6
